Gene lists read by software from the paper's tables and supplementary files (Rummagene). Names were converted to human gene symbols, whatever the organism studied; row order is not kept.

Genes (37): PIAS4, SIRT1, CASP8, IKZF1, ERCC1, KAT2B, DCAF1, LIN28A, TLR3, RHOB, NPM1, PIK3R1, IFITM3, SP3, PABPC4, HDAC1, APOBEC3H, APOBEC3F, LIF, AATF, CD209, APOBEC3G, CCL8, CDH5, IL10, MYC, GIT2, CCNT1, IL1B, BCL2, IKZF3, CCR5, PURA, IER3, MCL1, FOXK2, PAWR
Column: Data_Sheet_1.xlsx-Table_S2-Unnamed_5
Caption: The list of 2910 HIV-1-human PPIs is presented in **Supplementary Table S1**  Click here for additional data file

Paper: PMC7311653
